Gene lists read by software from the paper's tables and supplementary files (Rummagene). Names were converted to human gene symbols, whatever the organism studied; row order is not kept.

Genes (298): AAK1, ABLIM1, AIF1, ALDH2, ANXA1, APOBEC3G, APOC1, APOE, APP, AQP3, ARID5B, ASAH1, B2M, BACE2, BANK1, BASP1, BATF, BRI3, C12orf75, C1QA, C1QB, C1QC, CAMK4, CAPG, CARD16, CCDC50, CCL3, CCL4, CCL4L2, CCL5, CCR7, CD14, CD163, CD19, CD200, CD247, CD28, CD37, CD38, CD3D, CD3E, CD3G, CD4, CD40LG, CD44, CD5, CD55, CD6, CD63, CD68, CD7, CD74, CD79A, CD79B, CD83, CD8A, CD8B, CD9, CITED2, CLIC3, CLU, CMC1, CORO1B, COTL1, CPA3, CST3, CST7, CTLA4, CTSB, CTSH, CTSS, CTSW, CTSZ, CXCL13, CXCR3, CYBB, DERL3, DUSP2, DUSP4, EFHD2, ERLEC1, EZR, FAAH2, FCER1G, FCGRT, FCRLA, FKBP11, FKBP2, FKBP5, FLT3LG, FOSB, FOSL2, FOXP3, FTH1, FTL, FYB1, GABARAP, GAPDH, GATA2, GATA3, GEM, GIMAP7, GK, GLUL, GNLY, GPR183, GRN, GSN, GSTP1, GZMA, GZMB, GZMH, GZMK, GZMM, H2AX, HCST, HDC, HERPUD1, HLA-A, HLA-B, HLA-C, HLA-DMA, HLA-DPA1, HLA-DPB1, HLA-DQA1, HLA-DQB1, HLA-DRA, HLA-DRB1, HLA-DRB5, HOPX, HPGD, HPGDS, HSP90B1, ICOS, IFITM1, IFITM2, IFITM3, IGFBP4, IGLL5, IKZF2, IL2RB, IL32, IL33R, IL3RA, IL6ST, IL7R, IRF4, IRF7, IRF8, ITGAX, ITM2A, ITM2C, JCHAIN, KIT, KLF3, KLF4, KLRB1, KLRC1, KLRD1, KLRF1, LAG3, LAPTM4A, LAPTM5, LAT, LDHA, LDHB, LEF1, LEPROTL1, LGALS1, LGALS2, LILRA4, LILRB4, LITAF, LMAN1, LMNA, LST1, LTB, LTC4S, LY6E, LY9, LYN, LYZ, MAF, MAFB, MATK, MEF2C, MPEG1, MS4A1, MS4A2, MS4A6A, MS4A7, MZB1, NCAM1, NCF1, NDFIP1, NEU1, NKG7, NMB, NOSIP, NPC2, NR3C1, NR4A1, OASL, PARP8, PASK, PBXIP1, PDCD1, PECAM1, PIK3IP1, PLAAT4, PLAC8, PLAUR, PLD4, PLIN2, PLK3, PLPP5, POU2AF1, POU2F2, PPA1, PPP1R14B, PRDX4, PRF1, PSAP, RALGPS2, RGS1, RNF125, RNF130, RPL36A, RPL8, RPS12, RPS3A, RPS5, RPS8, RRBP1, S100A11, S100A4, S100A6, S1PR1, SAT1, SCML4, SDC1, SDF2L1, SEC11C, SEC61B, SELENOS, SELL, SERPINA1, SERPINF1, SERTAD1, SH2D1A, SH2D1B, SH3BGRL3, SLC18A2, SLC7A5, SMIM14, SMPD3, SNX2, SOD1, SPAG4, SPI1, SPIB, SPOCK2, SQSTM1, SRGN, SSR3, SSR4, SWAP70, SYNGR2, TBX21, TC2N, TCF4, TCF7, TIGIT, TMSB10, TNFRSF13C, TNFRSF17, TNFRSF18, TNFRSF4, TOX, TOX2, TPSAB1, TPSB2, TRAF4, TRAT1, TSHZ2, TSPAN13, TUBA4A, TUBB4B, TXN, TYROBP, UBE2S, VIM, VPREB3, VWA5A, XBP1, XCL1, XCL2, ZNRF1
Column: media-2.xlsx-TableS1-Unnamed_1

Paper: PMC11230183
